Source: Rummagene, which extracts columns of genes from supplementary tables. Genes are given as human symbols even where the study used another organism, and not in the table's order.

Genes (1203): AAK1, AARS1, ABCE1, ABCF1, ABCF2, ACAD9, ACLY, ACO2, ACOT7, ACSL3, ACSL4, ACTB, ACTG1, ACTN1, ACTN4, ACTR2, ACTR3, ADAM9, ADAMTS1, ADAR, ADD1, ADD3, ADH5, ADSL, ADSS2, AFDN, AGPAT1, AHCTF1, AHCY, AHNAK, AHNAK2, AHSA1, AIMP2, AK2, AKAP11, AKAP12, ALCAM, ALDH18A1, ALDH7A1, ALDOA, ALYREF, AMPD2, ANKFY1, ANKLE2, ANLN, ANP32B, ANTXR2, ANXA1, ANXA5, ANXA6, AP2A1, AP2M1, AP3D1, AP3M1, APEX1, API5, APMAP, APOL2, APRT, AQR, ARAF, ARFGAP2, ARFGAP3, ARHGAP1, ARHGAP21, ARHGAP23, ARHGAP31, ARHGEF2, ARMC8, ARPC1B, ARPC2, ARPC3, ARPC4, ASCC3, ASPH, ATAD3A, ATG3, ATG4B, ATIC, ATM, ATP10D, ATP13A1, ATP1A1, ATP2A2, ATP2B1, ATP2B4, ATP2C1, ATP5F1A, ATP5F1B, ATP5IF1, ATP5MF, ATP5PO, ATP6AP1, ATP6V1A, ATP6V1C1, ATP6V1E1, ATXN2L, AXL, BAG6, BANF1, BAX, BAZ1B, BCKDK, BET1L, BRAF, BRIX1, BUB3, BYSL, BZW1, C11orf98, C19orf53, CAD, CALD1, CAND1, CANX, CAP1, CAPN1, CAPN2, CAPNS1, CAPZA1, CAPZA2, CAPZB, CARM1, CARS1, CAVIN1, CBARP, CBR1, CC2D1A, CC2D1B, CCAR2, CCDC124, CCDC137, CCDC171, CCDC88B, CCN1, CCNB1, CCT2, CCT3, CCT4, CCT5, CCT6A, CCT7, CCT8, CD151, CD2AP, CD44, CD59, CD99L2, CDC42, CDC42EP1, CDC42EP2, CDC42EP3, CDC42EP4, CDC73, CDCA3, CDK1, CDK2, CDK4, CDK9, CDKAL1, CDKN2AIP, CEMIP2, CEP170, CERS2, CFL1, CHD1L, CHD4, CHMP4B, CHTOP, CISD2, CKAP4, CKAP5, CLIC1, CLIC4, CLINT1, CLPTM1, CLTC, CMTR1, CNN3, CNOT12, CNP, COG1, COL6A1, COL6A3, COLGALT1, COMT, COPA, COPB2, COPG1, COPS3, COPZ1, CORO1B, CORO1C, COTL1, COX20, COX4I1, COX6C, CPNE1, CPNE3, CPSF2, CROCC, CS, CSDE1, CSE1L, CSNK1D, CSNK2A2, CSPG4, CSRP1, CSTF2, CSTF3, CTDSP2, CTNNA1, CTNNB1, CTNND1, CTPS1, CTTN, CUL1, CUL4A, CUL4B, CXCL12, CYB5R3, CYLC1, DAGLA, DAPK3, DCAF13, DCBLD2, DDOST, DDX17, DDX18, DDX21, DDX24, DDX39A, DDX39B, DDX46, DDX47, DDX5, DDX50, DDX52, DDX54, DDX56, DDX6, DEGS1, DEPDC7, DERA, DHX15, DHX16, DHX30, DHX36, DHX37, DHX38, DHX9, DIS3, DKC1, DLG5, DNAAF5, DNAJB1, DNAJC10, DNAJC2, DNAJC9, DNM1L, DNMBP, DNMT1, DOCK10, DOCK7, DOK1, DPYSL2, DPYSL3, DRG1, DSG2, DSTN, DYNC1H1, DYNC1I2, ECE1, EDC3, EDF1, EEF1D, EEF1E1, EEF1G, EEF2, EFHD2, EFNB1, EFTUD2, EGFR, EHBP1, EHD1, EHD2, EHD4, EIF2A, EIF2B5, EIF2S1, EIF2S3, EIF3A, EIF3B, EIF3D, EIF3E, EIF3I, EIF3K, EIF3L, EIF3M, EIF4A1, EIF4A3, EIF4B, EIF4G1, EIF4G2, EIF5B, ELAVL1, ELOVL1, ELP3, EMC4, EMC7, EMD, EMG1, ENO1, ENO2, EPB41L1, EPB41L2, EPB41L3, EPHA2, EPPK1, EPRS1, ERBIN, ERCC3, ERCC6, ERH, ESD, ESYT1, ESYT2, EVA1A, EXOC4, EXOSC10, EXOSC3, EXOSC8, EZR, FABP5, FADS1, FAM114A1, FAM120A, FAM3C, FAM50A, FARSA, FARSB, FASN, FAT1, FAU, FBL, FDFT1, FDPS, FEN1, FERMT2, FGF2, FKBP11, FKBP1A, FKBP4, FKBP8, FLII, FLNA, FLNB, FLNC, FLOT1, FLOT2, FLRT2, FLVCR1, FMN2, FSCN1, FTSJ3, FXR2, FYTTD1, G6PD, GALNT2, GANAB, GAPDH, GAR1, GART, GBE1, GCLM, GCN1, GDI2, GET4, GFM1, GFPT1, GIGYF2, GLMN, GLRX, GLS, GMPS, GNA13, GNAI2, GNB2, GNG12, GNL2, GNL3, GNPDA1, GOLGA4, GOSR1, GOT1, GPATCH1, GPATCH4, GPI, GPR176, GPRIN1, GPS1, GPX8, GREM1, GREM2, GSK3B, GSTP1, GTF3C1, GTF3C3, GTF3C5, GTPBP4, GTSE1, H1-0, H1-1, H1-10, H1-2, H1-3, H1-4, H1-5, H3-7, H4C1, HACL2, HADHA, HADHB, HARS1, HAT1, HCFC1, HDLBP, HEATR1, HEATR3, HECTD1, HEG1, HELLS, HIGD1A, HK1, HK2, HLA-A, HLA-C, HLTF, HMGA1, HMGB2, HMOX2, HNRNPA1, HNRNPA2B1, HNRNPA3, HNRNPD, HNRNPF, HNRNPK, HNRNPL, HNRNPM, HNRNPU, HP1BP3, HSD17B4, HSP90AA1, HSP90AB1, HSP90B1, HSPA4, HSPA5, HSPA8, HSPA9, HSPB1, HSPD1, HSPH1, HUWE1, IARS1, IARS2, IFI16, IGF2R, IK, ILF2, ILF3, ILK, IMPDH2, INF2, INPPL1, INTS1, IPO5, IPO7, IQGAP1, IRS2, IST1, ITCH, ITGA3, ITGA6, ITGB1, ITGB5, ITGB6, JPT1, JUP, KANK1, KANK2, KARS1, KCNMB1, KDM3B, KHDRBS1, KHSRP, KIF23, KIF2C, KIF4A, KIF5B, KIRREL1, KMT2A, KPNA2, KPNA3, KPNA4, KPNB1, KRAS, KRT18, KYAT3, LAMTOR1, LARP1, LARS1, LASP1, LBR, LDHA, LDHB, LEMD3, LGALS1, LIMA1, LLGL1, LMAN1, LMNA, LMO7, LNPEP, LRP6, LRPPRC, LRRC40, LRRC59, LRRC7, LSG1, LTA4H, LUZP1, MACF1, MACROH2A1, MAGED2, MAGOHB, MAP1A, MAP1B, MAP4, MAP4K5, MAP7D1, MAPK1, MAPK3, MAPKAP1, MAPKAPK2, MAT2A, MATR3, MCAM, MCCC1, MCM2, MCM3, MCM4, MCM5, MCM6, MCM7, MCMBP, MDH1, MDH2, MEAK7, MED15, MELK, MICAL2, MIF, MINK1, MKI67, MLKL, MMS19, MPDU1, MPG, MPP1, MPZL1, MRC2, MRE11, MRPL14, MRPL16, MRPL33, MRPL37, MRPL51, MRTO4, MS4A10, MSH2, MSH6, MSN, MT-CO2, MTA2, MTCH2, MTDH, MTHFD1, MTHFS, MTMR9, MTREX, MVB12A, MVP, MXRA8, MYBBP1A, MYH10, MYH9, MYLK, MYO18A, MYO1B, MYO1C, MYO6, MYOF, NAA15, NAE1, NAMPT, NARS1, NAT10, NCAPD2, NCAPD3, NCBP1, NCEH1, NCLN, NCOR2, NDC1, NDUFB6, NECTIN2, NECTIN3, NEDD8, NEK7, NEMF, NEO1, NES, NF2, NIBAN2, NIFK, NMT1, NOC3L, NOC4L, NOL6, NONO, NOP14, NOP2, NOP56, NOP58, NOP9, NOTCH2, NPEPPS, NPM1, NPM3, NQO1, NSA2, NSF, NT5E, NUCLEOLIN, NUDCD1, NUMA1, NUMB, NUP107, NUP133, NUP153, NUP155, NUP188, NUP205, NUP214, NUP85, NUP93, NUP98, NXPE1, OTOG, OTUB1, OXSR1, PA2G4, PABPC1, PAICS, PAK2, PAK4, PALM2AKAP2, PAPSS2, PARD3, PARP1, PC, PCBP1, PCCA, PCDHGB5, PCNA, PDCD10, PDCD11, PDCD6IP, PDE12, PDGFRB, PDIA3, PDIA6, PDLIM1, PDLIM4, PDLIM5, PDLIM7, PDS5A, PDS5B, PEAK1, PELP1, PES1, PFAS, PFKL, PFKM, PFKP, PFN1, PGD, PGK1, PGM2, PGM3, PGRMC1, PGRMC2, PHACTR4, PHB1, PHB2, PHF2, PHGDH, PHIP, PHLDB1, PICALM, PIN4, PITRM1, PKD2, PKM, PKN1, PKN2, PKP4, PLCB3, PLEC, PLEKHA2, PLEKHA5, PLIN3, PLK1, PLOD1, PLOD2, PLP2, PLS3, PML, PNO1, POLA1, POLDIP3, POLE, POLR1A, POLR1E, POLR2A, POLR2B, POP1, POP4, POU3F1, PPAN, PPFIBP1, PPIA, PPIB, PPM1G, PPME1, PPP1CA, PPP1CB, PPP1CC, PPP1R12A, PPP1R18, PPP2R1A, PPP2R5D, PPP2R5E, PPP6C, PRAF2, PRDX1, PRDX2, PRDX3, PRDX6, PREP, PRKAA1, PRKAR1A, PRKCA, PRKDC, PRMT5, PROC, PRP4K, PRPF3, PRPF6, PRPF8, PRRC2A, PRRC2C, PSMA6, PSMB2, PSMC1, PSMC2, PSMC5, PSMD1, PSMD11, PSMD12, PSMD2, PSMD3, PSMD5, PSMD6, PSME2, PSME3, PSMG1, PSMG2, PTBP1, PTPA, PTPN1, PTPN11, PTPRJ, PUF60, PUM3, PYGB, QDPR, QTRT1, RAB10, RAB11FIP5, RAB13, RAB14, RAB18, RAB1A, RAB1B, RAB21, RAB23, RAB34, RAB35, RAB3B, RAB5C, RAB7A, RABL3, RAC1, RACGAP1, RACK1, RAD50, RAF1, RAI14, RAN, RANBP2, RANGAP1, RAP1GDS1, RAPH1, RARS1, RASA3, RASAL2, RBM14, RBM28, RBM39, RCC1, RCC2, RCL1, RDH11, RECQL, REEP4, RELL1, RFC1, RFC2, RHOA, RHOC, RHOG, RIF1, RIN1, RNF121, RNH1, RNPEP, ROBO1, RP9, RPA1, RPAP3, RPF2, RPL10A, RPL11, RPL12, RPL13, RPL13A, RPL14, RPL15, RPL17, RPL18, RPL18A, RPL19, RPL21, RPL22, RPL23, RPL23A, RPL24, RPL27, RPL27A, RPL28, RPL29, RPL3, RPL30, RPL31, RPL32, RPL34, RPL35, RPL35A, RPL36, RPL36A, RPL36AL, RPL37A, RPL38, RPL4, RPL5, RPL6, RPL7, RPL7A, RPL7L1, RPL8, RPL9, RPLP1, RPN1, RPN2, RPP38, RPS10, RPS11, RPS13, RPS14, RPS15A, RPS16, RPS17, RPS18, RPS19, RPS2, RPS20, RPS21, RPS23, RPS24, RPS25, RPS28, RPS29, RPS3, RPS3A, RPS4X, RPS5, RPS6, RPS6KA3, RPS7, RPS8, RPS9, RPSA, RRBP1, RRM2, RRP12, RRP1B, RSL1D1, RTN4, RUVBL1, RUVBL2, S100A11, S100A6, SACM1L, SAFB, SAFB2, SART1, SCAMP1, SCAMP3, SCCPDH, SCFD1, SCO1, SCRIB, SCYL1, SDAD1, SEC11A, SEC16A, SEC22B, SEC24A, SEC31A, SEC61B, SEC61G, SENP3, SERBP1, SERPINB2, SERPINE1, SERPINH1, SF3A1, SF3A3, SF3B1, SF3B2, SF3B3, SFPQ, SFXN1, SFXN3, SH2D4A, SH3BP4, SHMT2, SHOC2, SIN3A, SIPA1L3, SIRT2, SKA3, SLC12A2, SLC1A5, SLC20A2, SLC25A10, SLC25A11, SLC25A24, SLC25A3, SLC25A5, SLC25A6, SLC2A1, SLC30A1, SLC38A2, SLC39A14, SLC3A2, SLC4A4, SLC7A5, SLFN11, SLIRP, SLK, SMARCD3, SMC2, SMC3, SMC4, SMCHD1, SMS, SMTN, SMU1, SNAP23, SNAP29, SNCA, SND1, SNRNP200, SNRPC, SNRPD1, SNRPD2, SNRPD3, SNRPE, SNTB2, SNU13, SNW1, SNX1, SNX17, SNX2, SNX3, SNX9, SOAT1, SON, SPART, SPCS2, SPDL1, SPECC1, SPRED1, SPRED2, SPTAN1, SPTBN1, SPTLC1, SPTLC2, SPTY2D1, SRBD1, SREK1IP1, SRP14, SRP19, SRP54, SRP68, SRPK1, SRPRA, SRPRB, SRRM2, SSR3, SSR4, SSRP1, STAMBPL1, STAT1, STIM1, STIM2, STK10, STMN1, STOM, STRADA, STX12, STX4, STX7, STXBP1, STXBP3, SUGP2, SUPT16H, SYAP1, SYMPK, SYNJ2, SYNM, SYNRG, SYTL4, TACC1, TAGLN, TAGLN2, TALDO1, TARS1, TBL2, TBL3, TCP1, TECR, TENM3, TERT, TEX2, TEX264, TFB1M, TFRC, TGM2, TGM6, THOC1, THOC2, THRAP3, THUMPD1, TIPRL, TJP1, TJP2, TKT, TLN1, TMA7, TMEM109, TMEM200A, TMEM201, TMEM258, TMEM43, TMF1, TMOD3, TMPO, TMSB10, TMX1, TNS3, TOMM20, TOMM34, TOP1, TOP2A, TOP2B, TOR1AIP1, TP53RK, TPBG, TPD52L2, TPI1, TPST2, TPX2, TRAP1, TRAPPC3, TRIM25, TRIM28, TRIO, TRIP12, TRMT1, TRPM4, TRPV2, TSLIG3A, TSR1, TUBA1C, TUBB, TUBB6, TUFM, TWF1, TXN, TXNRD1, U2SURP, UACA, UBA1, UBA2, UBA52, UBAP2L, UBE2M, UBE2V1, UBE2V2, UGDH, UNC45A, UPF1, USP10, USP14, USP34, USP39, UTP20, UTP3, UTP4, UTP6, VAMP3, VAMP5, VAPA, VAPB, VARS1, VASN, VAT1, VAT1L, VCL, VCP, VDAC2, VDAC3, VIM, VPS18, VPS35, VPS52, VSIG4, VTA1, WDHD1, WDR1, WDR3, WDR36, WDR46, XAB2, XPC, XPO1, XPO5, XPO7, XPOT, XRCC5, XRCC6, XRN2, YAP1, YARS1, YARS2, YIPF3, YWHAE, YWHAG, YWHAH, YWHAQ, YWHAZ, ZC3HAV1, ZDHHC5, ZFP91, ZFYVE16, ZMYM4, ZNF281, ZNF512, ZNF706, ZYX
Column: crc-25-0281_supplementary_table_s1_suppst1.xlsx-ALL-RAW-Data-Gene_names

Paper: PMC12541299
